Paper: PMC9297641 (part 40 of 92)
Source: Rummagene, which extracts columns of genes from supplementary tables. Genes are given as human symbols even where the study used another organism, and not in the table's order.

Column: 12920_2022_1306_MOESM3_ESM.xlsx-GO_gene_sets_used_in_the_GSEA-Unnamed_94
Caption: Additional file 3. GO and KEGG gene sets used in the GSEA
Genes (1419): GPC1, TTLL4, PUS1, HBB, POLD2, PTPRS, IMPDH1, B3GALNT2, SREBF1, LYL1, RHOBTB2, KCNJ16, SH3BP1, BBS4, PLS1, AVPR1A, NUP85, HNF4A, PCDHGA6, LRIG1, CHST11, CLN8, CD44, SNRPB, MAPK1, TMEM59, MYH11, GMNN, GRN, NTRK3, IFNA8, HELLS, HEPACAM, ATP2B3, HLA-DPB1, WDR35, GAA, WDR26, MARVELD3, IL27RA, ST6GALNAC6, SLC1A7, ALDH3A2, RAF1, C1QBP, TSPYL5, STAMBP, RPL31, PRKAR1A, INTS1, CD19, EIF4E, SLC12A4, NSMAF, TUBA8, SMAD1, CASK, FGF13, GPRASP3, GTF2H1, TRPV3, PCSK6, GOPC, DIABLO, AP3B1, PRKG1, DICER1, YY1AP1, BIN3, DHDDS, LARP7, PARK7, TMEM70, F2R, RBBP4, PHGDH, JPH2, CD276, ANAPC2, PFKFB2, GBX2, HSP90AA1, ERCC2, TGFA, DPM1, CNOT6, KLK7, PANK4, TRPV2, IRF5, SDHA, IL1B, GMPPA, NPHP3, LILRA4, PLEKHA1, PRKAR2B, UCP2, PRNP, NOLC1, PCYT1A, SLC25A12, RIT1, NCBP2, PSMD2, NXT2, PANK2, CRIPT, GTPBP1, SKIC2, KCNMB3, STAT5A, MAP2K1, PEX7, TP53, VPS37B, PI16, AIP, TRAPPC3, CHST6, NR0B1, SOD2, XRCC6, PTAFR, JAK2, NAP1L1, IVD, NR1H2, GDI2, CCL19, SMPD1, PELI3, COL6A3, PPT1, SLC34A3, CD8A, HGD, ITGB2, DPM2, PTPRH, FBLN1, CLN3, LCN1, FTO, ACTN1, BUB1B, SSH3, PKLR, OGT, POMT1, GTF2E2, NAV3, HOXA9, GTF2B, CASP1, MMP14, CFLAR, PSMD5, PTN, SCN9A, AGXT, ADPGK, DSP, MYH6, RBM20, CTSH, TBX6, RFX5, TAF7, MTMR4, CLASP2, DBN1, RPL34, ALB, CYB5R1, CNKSR2, SBF2, FAT4, PSMD13, MIA3, ARG1, BAG5, NOX1, ODC1, ALDH1A2, CCL3, THG1L, VCP, SIN3A, DKKL1, MRPS28, MYH7, TRIAP1, XRCC2, MNAT1, INS, ACTR3B, EPN2, RASA1, ITGB5, BBS2, MAF, USP26, CYFIP2, INSR, ALOX5AP, ATP1A3, SNX10, SDCCAG8, BMAL1, CCDC8, LEPR, NOMO3, HOXD13, SIM2, PXN, PRKCQ, SPRED1, LLGL2, PITPNM1, CDKL5, G6PC2, PSMC5, MCTP2, IQCB1, SNRPD1, PAX8, FRAS1, TRAK2, ARHGEF18, HDAC2, TBX3, BRAF, KIAA0319, ATP6V1E1, MEN1, SMAD4, TRIB3, UBE2A, CCDC47, NCOA1, FOLR1, GLA, C4A, LEF1, CLCN2, EIF4G1, RPA2, FOXH1, DHCR7, OTX2, SPRED3, DEFB103A, KLF4, ABHD6, EXTL3, LZTFL1, NIT2, RHBDD1, SYK, APOA2, POF1B, POFUT2, ABCB11, PRKCH, NFIX, ACVR1, SPRY2, SIRT1, ROCK2, ARHGEF10L, SCLY, RPS7, BPGM, GCC2, PDGFB, TBXA2R, HERPUD1, TGIF1, GNA12, LIMS2, VAMP2, CCND1, BICD2, BIN1, EXT1, MNDA, TGFBR3, NEK2, PLA2G6, LMAN1, KCNN3, IRGM, KRIT1, PRKACA, STX11, MRPL9, ATXN1, ALPL, GNS, SHANK3, HSP90AB1, ARV1, NFE2L2, HLA-B, NCOR2, CC2D1A, F11R, OFD1, IL23A, PTCD2, SLC6A11, SHOC2, UGT2B17, LINS1, MSN, PDK1, PPOX, KRAS, MEF2A, HLA-G, RARB, PITPNB, MRPL33, WIPI1, PERP, NCF1, ORMDL3, TNFRSF1B, JMJD1C, EPDR1, SNCA, CMTM8, AAK1, RBM38, SATB2, RET, ACTA2, SLC44A1, RNF113A, GPR20, CLDN6, PDGFRA, P2RX2, SPHK1, NDFIP1, TOP1, MRPS5, SMURF1, CALM3, POLE4, LACRT, SMARCC1, LGALS9, ATAD1, UCN, TWIST1, ALDOC, SERPINE1, IL6, ST8SIA3, ATP8B1, TYROBP, SEMA3A, USH2A, CAV1, PCM1, NCOA5, CANT1, PLA2G2E, VWF, ITPR1, AP3M1, IGF1R, ZNF81, REEP3, RTEL1, PRELID1, CUL3, SIL1, CALM1, ZFP36L1, PIGA, PSMB7, CNTNAP2, MAP3K12, TTK, RPL21, FLNA, CERK, PTK2B, TIMELESS, TTLL5, NRK, B2M, TAF6, GATA2, OSBPL2, RPUSD3, RPS27A, BLK, MAGEL2, COLEC11, KCNA1, IMPACT, PAX9, NECAP2, HTRA2, AZU1, SMARCAL1, KRT16, CEACAM1, PIGK, RAB11FIP1, SLC8A2, GRB2, CTBP1, MOCS1, ALDH1B1, CFHR1, PLCB4, CHAT, SOS2, FGF3, TSPO, PSMD1, PLA2G3, FIS1, ZMYND8, RPL32, TBXAS1, PTK2, RHOT1, SLC23A1, GM2A, TGDS, COL24A1, IGF1, SPTLC3, FXN, YEATS4, PPP2R5D, HERC1, PROK2, GHSR, EDA, MAG, SLC7A8, VPS54, TIA1, PSAT1, FEM1A, SLC35A2, ATP6AP1, GPX4, SOCS5, FBXW7, OPA1, CRLF3, RPS25, MYSM1, PSMC1, AP3B2, CAV3, LTA, SCN4B, SMARCA2, DPH3, PIK3CA, RSPO2, F11, HEMK2, DYNC2LI1, KIF24, ENO1, SSR4, HNMT, LETM1, DYNLT3, TNNI3K, MLLT6, PLA2G10, KIF1B, GSTO1, TAF1C, CYBA, HSPA8, CDK8, POLR1B, CCR1, FXR2, SCTR, NOTCH1, NHERF1, NANOS2, COG5, ALOX15, BCL2, COX8A, ZMPSTE24, KCNAB3, UNC13A, GAK, ARHGAP4, TBX21, GNMT, ARF1, PRKAB2, BMP2, BAG3, PKHD1, LAPTM5, TYMS, ACOX3, PRKCD, HOOK2, PSMD8, ISCU, PIGL, GREM1, SEH1L, PMAIP1, RBM8A, SLC43A1, TMED9, SNX15, DERL3, CORO1B, WNK1, IL2RA, TNFRSF4, MTX2, SPTLC2, NSUN2, TBC1D24, BMP7, LATS2, KCTD10, FANCA, RUNX2, SMCHD1, ARID1A, TULP3, B4GALT2, NDUFB11, ERCC8, SFRP2, AJAP1, BBS9, VAV1, OR2A1, ACSS1, EDARADD, MRPS34, NAGLU, SLPI, UBE2D3, ALCAM, IL2RB, VPS41, OR13C9, ALAD, GAS2L3, SPRY4, OR5AS1, PLA2G7, MYO1D, PGD, ALS2, GSTP1, PROKR2, SCO1, ACSL4, DKC1, HDDC2, NR4A2, PLOD3, SUMO4, RNF6, SLC8A1, DGAT2, CNOT12, PAF1, PKIA, DNASE1L3, KCNK9, ITGAX, CYFIP1, FZD5, ADIPOR1, WT1, CTCF, STAT2, VCAM1, PHKG2, MTRF1L, DYNC2H1, GAS2L2, TRPS1, VAV2, IFT140, SERPINB8, SMARCD1, MAFF, XRCC5, PGAP1, MN1, PSAP, BAIAP3, GEMIN5, ZZZ3, SESN2, KIF21B, COL11A1, MRPL32, DAZAP1, GABRG3, CSPP1, GABARAPL1, NSUN5, TREX1, RAD54B, JPH3, IL4, CHST3, SSR3, PCSK4, CACNA1D, FGD4, HYAL2, SIRT2, RAB33B, PPP1R3B, CD47, CNOT6L, IAPP, ATP1B1, RAB5B, MYC, CD96, NLRP3, PTDSS1, PIK3R1, FBP1, FYN, RPS28, MTRR, MALT1, CDKN2A, ADAMTS1, SLC2A1, DTNBP1, CCL8, SUV39H1, SYTL2, PELI2, SOCS7, EP300, CD86, TRPM2, TXN, RPS29, POMT2, RIN2, FANCG, DBNL, SMO, SLAMF8, KCNB1, THBS4, SLC44A4, IDH1, PKD1, SLC38A5, POLG2, FOXF1, GBA1, THRAP3, COL5A1, EED, TFG, TMEM100, COL2A1, HOXB2, TRPC7, ECHS1, MYBL2, SLC1A4, LAG3, USP33, KCNN2, IL12A, COL18A1, ERCC1, ZNF365, RAB27A, MAP2K7, PYCR1, DEGS1, IRX1, PDK4, PNPO, TWIST2, WRN, RAC2, MRPL12, ALS2CL, POLG, OR2AG2, HOXA5, ID2, FGFR4, STUB1, B4GALT6, UBE3A, DYRK2, NUP93, CHRNA9, DVL1, ACTN4, ASB2, ALDH18A1, SRR, HYCC2, RHOA, PPARD, STC1, MFAP5, CBL, TP53BP1, PIK3C2A, GMPPB, ROCK1, PACS2, UMPS, IFIH1, PDE4A, DKK1, SIT1, SOX6, HPR, XRCC3, PEX1, IRAK1, ITPR3, EPHA4, ATP2C1, HCN1, PRC1, CLCN7, CHFR, NSD1, TRPV5, PLA2G12A, WDR19, TBC1D14, UBE2B, ABCA1, RFT1, DOCK9, GBP1, NOX4, ATP6V1B2, HLA-DRB3, CHRNG, ABCC6, MAP1B, KCNJ10, RPS19, TESK1, SMARCB1, CACNG4, CERKL, HIP1R, ACTB, APOF, CNTN6, ERBB3, MASTL, NDEL1, TPM1, MEFV, RAD51, PIN1, RPL10, ERCC3, TTC8, RHEB, SHH, TRPV6, UBASH3A, PSMA5, KCNQ1, FBXO31, FANCD2, IFT20, LMX1B, RNASEH1, SARM1, ADAM21, SH2D1A, SURF1, PROC, PSMA4, DALRD3, SLC6A15, PPP1R9B, TGFB1, DYSF, SDHB, YWHAE, TRAF7, SPINT1, PIK3R2, FBN1, ITGA1, IFT88, TBL2, DNMT3B, PKHD1L1, NDUFAF1, KIF5B, USP7, SLC25A24, BAK1, MECP2, THOC1, PYGO1, WDR1, HSPA5, PDHA1, BNIP3, GSS, PPP1R15B, CD200, CCNB1, ALG8, CDKN2B, PGK1, MAB21L1, TEK, FOXP3, KIF7, FOXE3, CACNA1I, TREM2, FASLG, RAB27B, NLE1, IGHMBP2, XYLT2, TRPV4, WDR4, SH3BP5, PAK2, PDE2A, C3AR1, PTPN22, MYEF2, DPF2, CPEB3, PDE4B, ATP6V1G1, ATXN2, IGFBP2, SLC33A1, LCMT2, TUBB3, SETD4, TAP1, RAD23B, FBXL3, RAB18, RIPK1, FGR, KLF1, ITGAM, RAB23, SEMA4A, RAE1, ASAH1, NTRK1, MID1, ATP1A1, STAC3, MTMR14, MYOG, MYO1E, AIRE, CHMP4A, GATAD2B, PTPN11, SLC24A1, CEMP1, ATM, LMNB2, SLC25A11, NUMBL, MITF, ACVR1B, ARID5B, PPEF1, MYOD1, MPO, TACR3, ACADM, ITGA6, HBA1, FLNB, ENC1, NUP88, WNT1, MED25, SKI, SLC9A3, YTHDF2, PRKDC, OSTM1, GAS6, REV1, ETHE1, TAC3, CYP27A1, CEP63, GRIN2B, ACTL8, PAWR, KIT, SYNE1, MAP3K5, RPL18A, DENND1A, ERCC4, UBTF, PEX11B, UBQLN1, IFT172, FKBP1B, TRAF3IP2, ALMS1, NMB, MAP3K3, QNG1, ASCL1, PACS1, NLGN2, PLK4, MRPL35, METTL3, FADD, PSMD12, GPR18, NLGN1, SYT11, STAG2, AHSG, ERGIC2, IL6ST, PRTN3, FGB, SMS, OTUD4, TNFSF18, CCNH, CXCR4, SMC3, CASP8, HLA-F, RIOK3, DNMBP, B3GAT3, SLC7A5, GNAT2, CDT1, MARS2, ADARB1, SENP2, RYR1, NBN, MLH1, TMLHE, WWOX, NDUFB2, MS4A1, MKKS, EIF2AK3, MTM1, TERT, RAB13, RNF31, NID1, SLC22A5, MUC6, SF3B1, POLA1, BRCA2, NFIL3, FOS, PF4V1, TRAPPC4, TNFAIP1, KCNJ8, BST2, GNE, PHB1, LRP6, EZH2, AUH, PABPC1, PARN, CA2, DLX4, UBB, RPL28, ESRRG, TSC2, TNFRSF13C, IQSEC2, EXTL2, RORC, LRP1, CD36, ITPA, LBR, CALR, APOM, PCSK5, MACF1, OR6C6, FRZB, DDX6, REEP1, CBX8, CAMTA1, CD1E, AXL, ZC3H12A, RNF185, TRAF6, S100A8, TOMM7, GABRE, CTDP1, SPATA7, SFTPB, NUP160, FCER2, HAAO, SLC45A1, ILF3, CD38, ITGA3, GNB3, TGFBR2, TRA2A, PSME4, THRA, CTTN, RAN, GPX1, IFT52, CLOCK, CNOT10, KCND3, SLC5A6, SLC18A1, KIF22, RMI1, NPR2, PLP1, KIR3DL1, DOC2B, ENPP1, PCCB, DCLRE1C, ARX, GNA11, ATR, TXN2, PPP2R1A, BAZ1B, ANGPT1, TCF4, TNFSF15, DDO, EML3, OBSCN, PAK3, NONO, PPP3CA, HCFC1, TRPV1, ICA1, NF2, SLC11A1, NOG, ARF6, SFRP1, F5, IL5, SLC6A8, LIG4, BRCA1, GPR21, WDR54, NDUFV2, PPP2CA, MAPK7, ALDH7A1, HECW2, AIFM1, SLC1A5, PRKAA1, SNX27, KIF1C, PIN4, NOTCH2, ELOVL4, PFKP, SMAD7, TMED3, AGTR2, FBXO22, SPINK6, KCNK4, CHD7, HSPG2, ABI3, TUBB, KRT1, MESP2, MINPP1, FGF23, ATP2B1, FCHSD2, KRT6A, MID2, PAX7, PARVB, SYNJ1, HESX1, GPAA1, VAPA, GATA4, SULF1, ACP5, MYO1C, RPS24, PPRC1, HLA-DOA, TMSB4X, PDYN, SET, SCRIB, LIN7B, CHMP4C, PASK, EFEMP2, SYNE2, SOD1, HDAC6, NFATC3, TGFB1I1, CALB1, TDP1, STXBP1, FBXW2, DACT1, PSMD9, NDUFS3, ARHGEF2, CTLA4, COL13A1, RPL11, RAB38, VPS4B, CSAD, IGLL1, HSF1, DCTN1, OR1L4, HOXA7, ARL6IP1, TNFAIP3, POLR3A, SLC24A4, IL15, PBK, USP47, PRLR, ABL1, COL11A2, VIL1, RAB11B, OPRM1, TGFB3, ERBB2, MTHFD1L, DONSON, DYNC1LI1, PIGM, DVL3, RPL15, AP1B1, MAP1LC3C, MPL, BMPR1A, MYO1G, DHX38, RPL5, FZD2, MYL2, CAPN2, BGN, EXOC2, FLCN, CYP26B1, AHI1, MXI1, NEUROG1, CNIH2, RACGAP1, RAC1, CLCN4, TERF1, NCAM1, NDP, GOT1, ZAP70, IRF1, LIMK1, CYP21A2, KCND1, NIN, CLDN1, SCN1B, F2RL3, LAMP3, SPARC, HES5, GSTM2, SDHD, CACNA2D2, MRPL1, BTK, RPS15, IRS4, AMPH, STXBP4, EPHB2, NOVA1, POLR1C, TMF1, GPD1L, CDH15, AURKB, ESRRB, PPM1F, WNT3, MARK4, HUWE1, SFPQ, MYD88, TMOD3, MPND, IFNG, ALKBH1, ARK2C, VANGL1, CIITA, MME, GNL1, SERPINI1, DOCK7, ARSB, FZR1, OXCT1, MSH3, RAP1B, NADSYN1, ANXA1, EBF3, RRM2B, PMPCA, ACTG1, KL, FGF18, ALG13, LMNA, MPZ, ABCD1, PPP1R9A, FGF17, EVL, AKR1D1, CHSY1, ACACB, INPPL1, NR1D1, SON, VASH1, CACNA1A, TRAF5, PTPRC, ATP6V1A, KCNH2, MRAS, NTN1, MAX, ZSWIM6, PALLD, MYOCD, ARRB2, GRWD1, GPS1, AXIN2, FIP1L1, PEX19, ERCC6, YIPF6, ARL2BP, PSMA2, PFN1, LEP, RPS15A, FKBP10, NSF, SNAP25, PORCN, GTF2H5, MUC1, SLC2A3, TRIP13, SCARB1, ENDOG, EPB41L3, PTK7, PINK1, WNT7A, C1S, ALG11, FOXM1, DHX37, MAOB, UPF3A, STAP2, LZTS2, ENOSF1, PML, C19orf12, PLSCR4, ARF4, PEX12, PRRT2, ALOX12, PPARG, INPP5D, EGR2, ARID2, COL1A2, HELB, FES, RGN, NUDT1, MASP1, UFM1, SRC, MFN1, VNN2, LMBRD1, CAMK2D, MSH2, RPAIN, PSMB2, PRMT7, GDNF, NDUFV1, KIF5C, MAP1A, RUNX3, CCL2, SLC6A2, GBGT1, CDKN1C, MTNR1B, PSMD4, MED12, CTNNBIP1, AQP3, AKT1, DTL, TARDBP, ZDHHC13, REN, BTG2, EPX, LIF, GSTZ1, USP27X, TYRO3, ADNP, CPT2, STK11, PYCARD, IFI16, PIGS, NCF4, PDE3A, B3GNT4, TMEM63A, OR51M1, PCDH11X, KCNAB2, PHIP, PARP14, NDUFS2, ELK3, MTF2, DNAJC13

Column: 12920_2022_1306_MOESM3_ESM.xlsx-GO_gene_sets_used_in_the_GSEA-Unnamed_95
Caption: Additional file 3. GO and KEGG gene sets used in the GSEA
Genes (1425): MYH7, DND1, SMARCC2, NR2F2, DKK1, YWHAG, GRB2, CUL4B, PLAA, IL1B, IL10, CYFIP2, PRMT7, ANAPC4, BRSK2, RSAD2, RASSF2, TPD52, PIGB, NR1H4, PORCN, POLE4, TMEM176B, POT1, SESN2, LRRC8A, KCNJ2, SMPD1, BAD, CLN8, AP3B2, ARHGEF9, EPS15L1, FZD2, TPR, NSD1, SUCLG1, NEFL, VCP, PLCB1, IL6ST, FYN, RPL11, GNB1, SLC10A7, GATA1, SIRT6, IFNA10, HADHA, TERF2, PSMD3, EIF4EBP2, PIAS1, MEN1, PAX8, STC1, HOXB3, ARX, IQCB1, EPS8, FRMD4B, NPHS2, DIXDC1, CRX, PAX7, SLC8A2, GDNF, SLC39A4, PCYT1A, TRERF1, SMC3, SLC1A7, KNDC1, MYO5A, RPS26, LGALS9, PIGQ, LIPA, RPS16, ARL2, NR2F6, TSR1, ATP6V0D2, MAP3K7, CCT5, TRAM1, NDUFB3, DCTN4, SQSTM1, RAB27B, PCBP1, PIK3C3, NOSIP, NODAL, COLEC11, IGFBP3, FER, AKR7A3, TMPO, CD38, DGAT2, CCL20, PCDHB14, TBXAS1, STAT2, TRIM24, JAK2, NF2, DOCK8, RFX2, BRAF, TAC3, ANLN, DNAJB13, MS4A1, RPS6KB1, GTF2H2, RABGGTA, BTRC, C4BPA, TRIM44, NEO1, HOXA6, EIF2S3, CNOT2, PURA, YTHDF3, ANXA2, BCL2A1, CD36, MYOCD, SLC26A2, CYBA, STK11, SLC39A8, STOML1, TPM3, KRT7, GTF2H5, PTTG1IP, RSPO3, SHMT2, PPP3CA, LCMT1, GDAP1, STAT3, BMPR2, SPATA7, GBA1, MTX2, ADNP, OSBP2, ALOX15, CEP250, TSEN2, MDK, NFASC, HES3, EIF2AK2, COMT, SPP1, LPA, TP53BP1, IRF2, PEX11B, ARF6, KCNAB2, SH2B1, PEX16, PPIA, ACTB, TNPO3, MTHFD1, PARG, SMO, ECHS1, BAG3, PAXIP1, BCAS3, PPM1D, GRIN1, ENPP1, PALS1, RYR1, SEMA3A, MDFIC, PIGG, GPS2, MTRR, SLC7A3, AFF4, SERPINE2, ARHGAP21, PDK3, OGT, SOSTDC1, CDH23, RNF14, SMARCAL1, TMSB4Y, HACE1, ACD, PLOD3, MST1, LACRT, HOXD13, OPN3, INSIG2, PRKAR1A, IGF1, SLC8A1, HMGCL, SHMT1, MKKS, BAG5, GPD2, OFD1, ZNF207, SEMA5A, STAR, TUG1, PSMB3, TRAIP, FHL1, HOXB1, SMAD2, ACSL5, SMARCA2, FOXP3, RPL34, AHI1, PSEN1, GRB14, STAC3, MXRA5, RALA, PCSK9, MAPK7, EXPH5, ING3, WNT10A, DVL1, PLCB4, SLC39A13, LATS1, MADD, NTRK2, CRKL, NFE2L2, PNKP, BOLA3, AFTPH, TFR2, FASN, CYLC1, PACS1, TAP2, LAMP3, CERKL, CLN6, GUSB, KLF1, ATP6AP2, BGN, CDKN2A, TNFRSF21, DNM2, DYRK1B, CAMTA2, COL4A1, BTG2, MAPT, POMT1, TRPV4, KRT16, IRX3, SCN1B, POMGNT1, CLCNKA, NLRP1, ZC3HC1, PSMD10, TBC1D1, LST1, MAG, FANCE, NUP62, MYH3, SMAD7, LEPROT, TBL1XR1, G6PC2, OR4C3, RIT1, ASCL2, ALG8, SMARCB1, TMEM106B, LTF, SLC25A26, FAS, CD209, ABL1, NANOS1, FLT4, HPGD, MRPS12, ATRX, VANGL2, DCLRE1C, PSG9, SLC12A2, HDAC4, ZNF639, VHL, CNOT7, ERCC5, KREMEN2, EVC2, GABARAPL1, MCTP2, TTLL1, VPS39, KCND3, SDHD, SNRPN, SLC6A12, SOX6, HMX2, MTRF1, GALC, RELA, ADAM18, CCNF, IL1RN, CHAT, HMGA2, PIK3R2, HLA-DRA, SLC6A9, CPAMD8, TRIP4, PDE4DIP, MGST2, ITGA6, POFUT2, MAP3K14, NPAT, SH3BP1, CANT1, NPHP4, RORA, CLCC1, PFN1, RHOA, MRPL11, NUP54, PSME1, COL24A1, P2RX2, TMEM70, GNA12, PEX10, DYNC2LI1, BBS7, BNIP3L, TGFBR1, DOCK9, OBP2A, PAK3, GUCA1A, APC, VGF, VEGFA, FBXL15, SIRT4, SLC6A4, DLL1, F5, CNP, PPP1R9B, IL33, ADAM17, NTNG1, CDKL5, CDK5RAP3, CCL3L1, ANAPC2, MFN2, PSMB9, DHX35, SLC40A1, SIT1, SPTBN5, FKBP1B, GFI1, MAP2K1, EXOSC3, PIK3R1, MBTPS1, PTDSS1, PLK4, NOTCH2, GLRX2, ACSL1, PAX2, DNAJB12, SETX, TMSB4X, DCC, TIE1, SNX27, LAMA5, EPN2, STEAP3, FXN, RAB11A, SCN5A, SLC3A2, HPN, CHD7, ELAVL1, PIK3CD, SLC25A4, RND2, DTNBP1, CAMK2B, MAN2B1, PTGS1, C4A, MECP2, CCL3, NF1, POU4F1, CLSTN1, CYP27A1, CHMP4C, RPS20, NDUFV1, GRN, IL4, VIP, SNAP25, FRG1, ARHGEF10, SAR1A, ACP5, STAG2, MSR1, NBN, SOCS7, MAF, VNN1, COL10A1, TBXA2R, SLC28A1, TAF1A, F2RL1, YWHAE, CP, CBL, PRELP, CHST11, FLNA, RAB33B, ESPL1, LIG4, LRP5, PLAGL1, PRKDC, CACNB3, SUPT6H, XBP1, MPZ, PHLDB1, P2RY1, C2, EXOSC9, SLC8A3, SMARCA4, FLNB, SNCA, NLRP3, SLAMF8, TRIM36, RPGRIP1, DPY19L1, TMEM14C, KCNN4, PLXNA3, MBTPS2, SYF2, STX11, GGCX, SRRM2, DNMT3A, RPL29, UGT8, OR8K5, INPP5B, IL6, IL1RAPL1, VPS41, BCL2, RDX, SATB2, IFI35, DCTN1, MLLT3, MFHAS1, P2RY6, STX2, ZC3H14, CACNA1H, SLC2A9, MYCBP2, PPP1R12A, ODC1, NDUFA13, CBLL1, CCL2, HSD3B7, SNIP1, TLR3, PGK1, WDR48, NR0B1, PFKL, UCHL5, KCNK1, ACAT1, LMO3, DYRK1A, FUS, ANG, AGPS, GUCA1B, LMCD1, CASP6, UCN, RRM2B, PKHD1, MYL4, FZD3, GLB1, SLC4A7, NOX4, IMPDH1, FGR, TOP2A, RNF5, TOMM7, C3AR1, RNF180, GAMT, THBS3, RTN2, EEF1A1, STUB1, BCORL1, CTBP1, KIT, JMJD1C, ALDH5A1, ELN, PYCARD, ERCC2, RBBP7, A4GNT, ALMS1, TWIST1, EPHA10, NKX3-1, POLR3B, DST, GPR171, MMP23B, LYAR, ZP3, CRIPT, FRMD4A, PGLS, LBR, SAMD4B, NCK1, TRH, SETDB2, TRAF6, GRIN2A, TLR1, HLA-DRB1, TPI1, APLP2, FBXW11, SOCS5, STXBP1, PANK2, GNL3L, PLOD1, LYN, SEMA3E, PTK2, IFT140, HSD17B4, APOC1, APOA1, COL2A1, TIAM1, COL5A1, EWSR1, INSC, ARRB2, MATR3, NPTN, ITPKA, B2M, PSMA3, FBLN2, DDI1, RPL35A, JUP, EMP2, IL2RA, RPGR, DALRD3, CAMK2D, MAPK15, SSH2, CEP164, TUBG1, SPOP, IFT172, EDEM1, BRCA1, FBXL3, PTBP2, NADSYN1, CLASP1, NRP1, HK1, MRPS17, CD177, IFT52, KIF7, LRP12, SERAC1, LTBR, NUP155, ITPKB, APEX1, NR4A2, CCND1, FANCM, PIK3C2A, FANCD2, BLM, DNAJC11, ASMT, PRDX1, DOCK5, PPM1E, NPHP1, NDUFS3, COG5, LIMK1, TTC17, CEP192, PIK3CG, RANBP2, CCR1, NFKB1, NMNAT2, BBS4, DNAL1, MTM1, GNE, RAP1A, ECE1, SKI, TRUB2, CREBBP, LEP, KCNK4, RP9, RPL13, NHS, L1CAM, PTPN12, TGIF1, TRIP13, TMEM50B, HMGB1, PRTN3, CCDC47, OR52B6, TRPM7, CD14, SYK, LSR, KEL, DHCR7, TAF7, NUMA1, RIC8B, SYNGR4, CEP57, PRKACA, PEX12, RNF6, JAK3, FTSJ1, SPPL2B, ABL2, ALOX12, NASP, JUN, ERBB2, PYCR1, SLC2A3, S100A9, TAF1B, HLA-DQA1, KCMF1, RPL19, FBXO38, FOXJ1, NKIRAS2, FANCG, BAIAP3, TIMELESS, MUC1, MYH11, PARS2, SSRP1, PAG1, BUB1B, MEIS1, ARHGAP26, ABCA4, MAD2L2, PRMT2, CLDN16, NAP1L1, ANK1, TGDS, WNT1, F12, DISC1, MAGEL2, ATP1B1, ZIC2, SLC25A28, PLRG1, SRC, GORASP1, MDM2, CBFB, NFIX, TPST2, SLC6A1, CASP2, ENO2, HSP90AB1, PRY, TACSTD2, FGFRL1, GAA, KCNN3, PDE4D, ZNF451, SEC61G, DKK3, USH2A, ATP2B3, GDF3, ONECUT1, GABRP, GREM1, TLR9, PLEKHA4, VASH1, HDAC6, NEXN, CCDC8, MAP2K2, CHPF, CAV1, CAMTA1, LRRC8D, ITGAV, SULT1B1, BIRC3, UBC, GAD1, APH1B, GDF5, POLE, IFI16, FBXO2, LMNA, FOXC2, PSMC6, NBL1, PHGDH, FANCF, APP, EID3, FBXL8, NCK2, TREM2, IL17RC, SLC37A3, MBD5, SSR4, GCNT1, MAP2K5, TMEM126B, TRIM62, FLI1, CDC14B, MAFG, LARS2, VPS72, DDX50, DPH3, HTR2A, IL23A, GH2, FASTKD2, EOMES, HGD, C9orf72, ATIC, HAAO, NHERF1, ZSWIM6, SRD5A1, THOC5, CTAGE6, DKC1, STOX1, NDUFA11, SLC9A7, SIPA1L1, CALM2, B4GALT5, PPARG, PKLR, DPM2, BCAP29, F13A1, CUL7, IFNG, SMPD2, COG8, TDRD3, CPT1C, CRLF1, ACSL4, GPRC5C, ITGB1, PROKR2, PEX6, SAV1, SLC25A1, SLC30A10, KLRC1, SLC30A1, DACT1, MTUS1, CD81, CAPN7, SLC18A2, FOXRED1, LRP1, TRPM4, PIGL, DNM1L, ANGPT1, KIF6, PSMA6, USP7, RAF1, VAV2, GPAM, EHD2, SMAD4, ZNF683, F11R, SH3GL3, RUNX2, MRRF, PLEKHA1, RBM22, RB1, GSTM1, CD28, VAMP8, SNX19, MYD88, ZNF41, CORO1C, AKR1C3, PIK3C2B, AXL, BICD2, WIPF1, PRKAG2, CSNK2A1, CHMP2B, TINF2, SFRP1, FZD1, EXTL3, MRPL41, HLA-E, IRAK4, UBL5, PSAP, GGT1, NSUN2, BICD1, INS, RRN3, SHROOM4, HSPG2, BIN1, SLC38A2, PRKCE, APOC2, DICER1, HAT1, KCNJ9, MORC2, RPL32, PNPT1, RAD50, OBSCN, ACTL6B, RET, PGLYRP4, RALB, GABRG2, PPP1CC, POM121, EYA4, PPT1, PTPRC, PI16, SLC4A1, MPPE1, ZCWPW1, PFN2, MAP1B, ARF1, APEH, PF4, ZMPSTE24, GSTM3, ZFYVE19, ALG13, CDKN1C, SEMA3G, CBFA2T3, SLC4A11, KISS1R, CNTN2, TBK1, IRAK1, BST2, CDC14A, ADAM23, ACACB, TRIB3, PPP1R16A, CCL21, HDLBP, ADIPOQ, NR1D1, PSMB8, FOXE1, SLC35H1, SMPD3, MRPL50, ABCA1, FLCN, ABCB1, RPL7L1, MYC, PTAFR, SPHK2, HESX1, SMARCD1, MIB1, DYM, PHF21A, PEPD, EHMT1, DNAJC6, MIF, MYOG, ADAM21, LAMB2, PDK2, SMARCAD1, MCM8, CAPN3, NFYC, PRKAA1, PSMD9, RAD51, ZBTB20, ADARB1, PRKAG3, PTEN, EVL, GTPBP3, TRHR, DVL3, NONO, ZC3H11A, MSH4, PMM2, IRAK2, KCNQ1, ARHGEF12, EPHA1, AGPAT5, KCNA3, DOC2B, PSMC2, OPA3, XYLT2, KRT18, EP300, PSMD7, WRN, PTCH2, TBC1D20, GLRA1, BRD7, SYT11, NDST1, HTRA2, EPHA8, MRPL1, PGAM1, KIF5C, KLHL7, ERF, TCN1, ACE2, KCNMB4, TSEN54, RAPSN, DHX37, MVD, TGFB3, REEP1, HDAC3, CYP26A1, FGF6, ZBED1, PER2, CALM1, FASLG, PTX3, LMTK2, MAB21L1, SERPINI2, SERPINB9, WNT2, NDUFA1, FGFR3, NUS1, PLCG1, GLUL, SEMA7A, CD74, SNRPC, HNMT, CAPG, MMP1, DPF2, RGR, DDX6, SOX8, BOK, TFRC, IGHMBP2, RAB27A, PSD4, SYNJ1, ENPP7, GHRL, ALKBH5, PSMD5, SMS, PAFAH1B1, ITPK1, SNRPD2, COL1A1, MC1R, C1RL, AIF1, IRF2BP2, GPR20, ISG20, EIF2AK4, SUMO1, PERP, C1QBP, MPST, MEF2C, MX1, WDFY3, VPS33A, POLR3A, RAB3GAP1, RGS5, RAD54B, RAB8A, AKR7A2, FANCA, DHCR24, AZIN1, EBP, KCNJ5, RBM8A, NEIL1, NDUFS2, TXN, PDGFRB, DEGS1, CCL19, PDGFRL, CAMK1D, PRC1, CA2, CLDN2, MCM3AP, TCN2, IGF1R, COL13A1, CHD6, DBNL, GLA, FBP1, SIN3A, MAPK3, IQSEC2, IL7, NR6A1, ZDHHC12, AHR, PLK1, PTPRJ, HCCS, DNASE1L3, GRIA3, DMXL2, GDI1, CTDP1, ARG1, LPIN1, FUT8, INSR, SLC12A6, LDB3, MED12, LEMD3, CACNA2D4, ESRRG, TAF10, PACSIN3, SLC25A3, SPRED1, TREX1, KLHDC8B, GPHN, ARHGAP5, CCDC66, COL6A3, RPL17, CHMP4A, CELSR1, CDK5R1, ESPN, KCNK6, PLA2G10, IFNA4, DHTKD1, GHSR, ERBB4, DDX59, LRRN1, PLA2G3, GAS1, FBXO31, THBS1, IFIH1, KLHL9, CSTB, ITGA2, SWAP70, GUCA1C, BAG4, TTN, ENTPD1, S100A14, RSPRY1, PIGS, CWF19L1, OXCT1, CXCL1, LAMA3, RGN, GNAS, ATF4, CORO7, ATP6V1A, RIMS3, ISL1, ANXA1, UBA52, ATM, BMP7, ALKBH8, KCNQ3, IRF6, SPIB, CLEC4E, GNS, PAK2, ATP2B4, NEK1, MMP2, BMX, LETM1, SPARC, AMACR, LIME1, MPI, DMPK, SLC25A36, PDE4B, UBE2A, WNT7B, GMNN, B3GAT3, PSME4, CRB1, MRAS, COPS2, COL12A1, NCOA3, FAH, OBSL1, RIN2, MPL, IRGM, TGFBR2, TTR, ANKRD6, RECQL5, ATP1B4, TEX12, PPARD, SLC25A12, RICTOR, SLC25A5, PRF1, KCNMA1, MAT2A, RASA3, CCL5, RPS19, ALS2, DTWD2, MORF4L2, RAP2C, PPEF1, CCL23, TOX, GNAO1, ZCCHC2, DCHS1, TERF2IP, CALR, SERPINF1, NDRG4, RFXAP, FCGR1A, SLC9A1, ICAM1, PYGB, OR51Q1, CRTAP, NOG, CFTR, IL12A, DDX3X, PSMA5, SCP2, TCP11, TUBB2A, PDSS2, C5, MED25, GNAI2, OR1J1, RPS6KC1, UNC119, CHFR, TAX1BP1, ALG14, ABCC1, DYNLT1, SLC16A2, TNF, MUS81, BMP2, MRAP, HLA-G, RAC1, GABRB3, BAX, AFAP1L2, MTHFD1L, UNC5B, PHOX2B, MAN2B2, BCAR3, PTK2B, VPS4A, IL16, TRIM37, LIMK2, ARV1, OPA1, ATXN3, GLUD1, YME1L1, DNAI2, SCN10A, RAB41, NOS1, PROP1, CYFIP1, BCOR, TRAF7, FOLR1, SYT7, TUBA8, GK, SOX4, ITGB2, SREBF2, DAG1, RPL26, ATXN2, FGF9, GTF2H1, DYNC1H1, PPP1CA, OTX2, PLAC8, PLCE1, MAPK13, RPL10, QKI, PDE6G, RFK, NDUFA12, GPC3, LAMB3, PRNP, LDB1, RFPL1, DTL, MAPK1, KRT1, SUMO2, RYR2, BMPR1A, GBP1, NFKB2, PARD6A, ITGB4, SMAD1, NSUN5, TRAPPC4, NUP214, HLA-DRB4, PELI1, FBL, CYP4F12, CRADD, CAV2, POMC, CAPN5, NPR1, CTSC, GPC4, OR2Z1, EEF2K, TCF4, QPRT, PHACTR1, INSIG1, PTPN6, PSPH, NOVA2, CCDC22, AKT1, TJP3, EED, FFAR3, SNX11, CAPN2, HYAL3, KATNB1, PIGA, IDS, NFS1
